Paper: PMC11923134
Source: Rummagene, which extracts columns of genes from supplementary tables. Genes are given as human symbols even where the study used another organism, and not in the table's order.

Column: 41419_2025_7497_MOESM6_ESM.xlsx-Table_S2-Table_S2_Antibodies_used_in_western_blot_analysis
Genes (8): ACSL4, ATF4, FTH1, RPE65, TFRC, VEGFA, VKORC1, VKORC1L1

Column: 41419_2025_7497_MOESM7_ESM.xlsx-Table_S3-Table_S3_Primer_sequences_for_qPCR_analysis
Genes (6): ASNS, ATF4, CHAC1, GAPDH, PSAT1, VEGFA
